Paper: PMC7052110
Source: Rummagene, which extracts columns of genes from supplementary tables. Genes are given as human symbols even where the study used another organism, and not in the table's order.

Column: Table_3.DOCX-0-Gene
Caption: was executed for gene expression analysis, using SensiFAST SYBR No-ROX (Bioline) with gene-specific primers (**Supplementary Table 3**)  Click here for additional data file
Genes (9): CCND2, CD36, CYP19A1, FOXL2, FSHR, HSD3B1, LHCGR, PCNA, STAR
